Paper: PMC3563063
Source: Rummagene, which extracts columns of genes from supplementary tables. Genes are given as human symbols even where the study used another organism, and not in the table's order.

Column: v1.xml-Table_2-Gene; v1.xml-Table_3-Gene; v1.xml-Table_4-Gene
Genes (5): CYP24A1 CYP2R1 GC VDR NADSYN1
